Paper: PMC4145244
Gene lists read by software from the paper's tables and supplementary files (Rummagene). Names were converted to human gene symbols, whatever the organism studied; row order is not kept.

Column: v1.xml-TABLE_1-Unnamed_1
Genes (43): GRIA4 DLX6 GRIK5 GRIN2B SCUBE1 EGR1 GRIK3 TFF2 PLPP4 LHX8 GRM3 CNR1 GRM2 ARPP19 FOS ETV1 GRIA2 GRM8 GRM4 FOXP1 FKBP1A NKX2-1 GRM5 ITPRIPL2 CADPS2 ARC DIO2 GRIN2A GRIK4 PAX6 TMEM100 GRIK2 LHX9 GRIN3A GRIN2D FOXP2 BDNF GRIN2C ITPRIPL1 GRIA3 NRN1 S100B DUSP1
